Paper: PMC5728668
Gene lists read by software from the paper's tables and supplementary files (Rummagene). Names were converted to human gene symbols, whatever the organism studied; row order is not kept.

Column: v1.xml-Table_1-Gene
Genes (5): INMT, IL33, LCN2, MAP9, LRG1
